Gene lists read by software from the paper's tables and supplementary files (Rummagene). Names were converted to human gene symbols, whatever the organism studied; row order is not kept.

Genes (6): ANKRD26, ATR, CHEK2, GATA2, PARN, SBDS
Column: HEM3-8-e112.nxml-Table_2-Germline_variants_ES

Genes (296): ABCB6, ABCB7, ABCG8, ACD, ACKR1, ACTB, ACTN1, AK1, AK2, ALAS2, ALDH2, ALDOA, ANK1, ANKRD26, AP3B1, AP3D1, ARPC1B, ASXL1, ATM, ATR, ATRX, BCOR, BCORL1, BLM, BLOC1S3, BLOC1S6, BNIP3, BNIP3L, BPGM, BRAF, BRCA1, BRCA2, BRCC3, CALR, CARD11, CASP10, CASP8, CBL, CD27, CD40LG, CD59, CD70, CDAN1, CDC42, CDKN1B, CDKN2A, CEBPA, CHEK2, CLPB, COX4I1, COX4I2, CREBBP, CSF3R, CTC1, CTCF, CTLA4, CTPS1, CUBN, CXCR2, CXCR4, CYCS, DCLRE1C, DDX41, DHFR, DIAPH1, DKC1, DNAJC21, DNMT3A, DOCK11, DOCK8, DTNBP1, EFL1, EGLN1, EIF2AK3, ELANE, EP300, EPAS1, EPB41, EPB42, EPCAM, EPO, ERCC1, ERCC6L2, ETV6, EZH2, FAAP100, FAAP24, FADD, FANCA, FANCB, FANCC, FANCD2, FANCE, FANCF, FANCI, FANCL, FANCM, FAS, FASLG, FERMT3, FLI1, FLNA, FLT3, FYB1, G6PC3, G6PD, GALE, GATA1, GATA2, GBA1, GCLC, GFI1, GFI1B, GINS1, GLRX5, GP1BA, GP1BB, GP9, GPI, GRHL2, GSKIP, GSR, GSS, HAX1, HBA2, HBD, HBG1, HBG2, HEATR3, HK1, HOXA11, HPS3, HPS5, IDH1, IDH2, IFNAR2, IFNG, IKZF1, IKZF5, ITGA2B, ITGB3, ITK, JAGN1, JAK2, JAK3, KCNN4, KDM6A, KIF23, KIT, KLF1, KMT2D, KRAS, LAMTOR2, LAT, LIG4, LPIN2, LYST, LZTR1, MAD2L2, MAGT1, MASTL, MBD4, MDM4, MET, MLH1, MPIG6B, MPL, MRE11, MRTFA, MSH2, MSH6, MYH9, MYSM1, NAF1, NBEAL2, NBN, NF1, NHEJ1, NHP2, NOP10, NPM1, NRAS, NSD1, NT5C3A, ORAI1, PARN, PAX5, PFKM, PGM3, PIEZO1, PIK3CA, PIK3CD, PKLR, PMS2, POT1, PPM1D, PRF1, PRKACG, PRKDC, PRPF8, PTEN, PTPN11, PTPRJ, PUS1, RAB27A, RAC2, RAD21, RAD50, RAF1, RASGRP1, RBBP6, RBM8A, RBSN, RECQL4, RHAG, RIT1, RNF168, RPA1, RPL11, RPL15, RPL35A, RPS10, RPS15, RPS17, RPS24, RPS27, RPS28, RPS29, RPS7, RTEL1, RUNX1, SAMD9, SAMD9L, SBDS, SBF2, SEC23B, SEPTIN6, SETBP1, SH2B3, SH2D1A, SLC11A2, SLC19A2, SLC25A38, SLC2A1, SLC35A1, SLC37A4, SLC4A1, SMARCD2, SOS1, SOS2, SPRED1, SPTA1, SPTB, SRC, SRP54, SRP72, STAG2, STAT1, STAT3, STAT4, STIM1, STN1, STXBP2, TAFAZZIN, TCIRG1, TCN2, TERF1, TERF2, TERT, TET2, TF, THPO, TINF2, TLR8, TMPRSS6, TNFRSF9, TP53, TPI1, TPM4, TRPM7, TUBB1, U2AF1, UNC13D, UROS, USB1, VPS13B, VPS33B, VPS45, VWF, WAS, WIPF1, WRAP53, WRN, YARS2, ZCCHC8, ZRSR2
Column: HEM3-8-e112-s001.xlsx-Foglio1-Supplemental_Table_1_List_of_344_genes_assessed_through_exome_sequencing_ES

Paper: PMC11250510
